Paper: PMC6547527
Gene lists read by software from the paper's tables and supplementary files (Rummagene). Names were converted to human gene symbols, whatever the organism studied; row order is not kept.

Column: 40168_2019_701_MOESM14_ESM.docx-0-Gene
Caption: significantly upregulated in the ST group; inversely, starter feeding significantly downregulated BAD (Additional file **14**)  Table S12. The expression profile (FPKM) of differentially expressed genes related to the cell growth module in the rumen epithelium of lambs. (DOCX 15 kb)
Genes (8): PIK3CB SAV1 MAPK1 DLG1 BAD SNAI2 ITGA6 TNFSF10

Column: 40168_2019_701_MOESM15_ESM.docx-0-Gene_Name
Caption: and the primer sets used in our research, which are listed in Additional file **15**  Table S13. The primer sequences of differentially expressed genes related to the cell growth module in the rumen epithelium of lambs for qRT-PCR. (DOCX 16 kb)
Genes (9): DLG1 SNAI2 MAPK1 ITGA6 GAPDH TNFSF10 BAD SAV1 PIK3CB
